Paper: PMC7371642
Source: Rummagene, which extracts columns of genes from supplementary tables. Genes are given as human symbols even where the study used another organism, and not in the table's order.

Column: 41598_2020_68703_MOESM1_ESM.docx-1-Target
Caption: and the inhibitory rate of each drug was determined with the MTT assay (Fig **S1**)  Supplementary information
Genes (6): DPYD, RRM1, TOP1, TOP2A, TUBB, TYMS
